Paper: PMC6359724
Gene lists read by software from the paper's tables and supplementary files (Rummagene). Names were converted to human gene symbols, whatever the organism studied; row order is not kept.

Column: ijms-20-00238.nxml--Gene_Products
Caption: and ATP from a glucose molecule through sequential and oxygen-independent enzymatic reactions (Figure 2; **Table 2**)  List of genes influencing the Warburg effectGLUT1LDH-AGAPDHMCT4PDHPDK1ISCU 1/2MXI1PGC-1αBNIP3PKM2G6PD
Genes (9): BNIP3 G6PD GAPDH LDHA MXI1 PDK1 PDP1 PKM SLC2A1
